Gene lists read by software from the paper's tables and supplementary files (Rummagene). Names were converted to human gene symbols, whatever the organism studied; row order is not kept.

Genes (38): ACVR1 ACVR1B ACVR2A ACVR2B ACVRL1 BCL9L BMPR1A BMPR2 CREBBP CTNNB1 ENG EP300 FGFR1 FZD1 IL6ST LTBP2 LTBP3 NCSTN NFAT5 NFATC1 NFATC3 NOTCH2 NOTCH3 PSEN1 PSENEN RBL1 RBL2 SMAD1 SMAD2 SMAD4 SMAD5 SMAD7 SUFU TCF7L2 TGFBR1 TGFBR2 TGFBRAP1 ZEB2
Column: v1.xml-Table_1-Symbol

Paper: PMC4470844
